Paper: PMC8803125
Source: Rummagene, which extracts columns of genes from supplementary tables. Genes are given as human symbols even where the study used another organism, and not in the table's order.

Column: Table2.XLS-Sheet1-Unnamed_2
Caption: Click here for additional data file
Genes (28): PDCD1, CD40, CXCL10, PMCH, GPR146, CD2, ITM2C, CD4, BTLA, IDO1, DDX4, IFNG, KLRC1, CD8A, CCL5, CCL17, IL12RB2, CLEC4C, B2M, VSIR, PRF1, HLA-E, CMA1, CCL16, CD1A, CD83, BACH2, EVI2B

Column: Table2.XLS-Sheet1-Unnamed_3
Caption: Click here for additional data file
Genes (26): SELP, LAG3, KLRF1, CD38, GZMA, PLAT, CD274, LAIR2, CD1E, CD58, TPO, VSIR, CD226, CCL22, BANK1, CD68, TMPRSS6, CD19, LAMP3, MS4A2, IFIT1, TBX21, CXCL13, HSD17B11, HLA-A, CXCR3

Column: Table2.XLS-Sheet1-Unnamed_4
Caption: Click here for additional data file
Genes (23): CD160, AHR, CTLA4, SMAD2, KDM6B, CD27, CLEC5A, CD8B, TPSAB1, GZMB, CCL1, HLA-C, CTSC, CD209, TGFBR2, CXCR5, BLK, CD70, CCND1, IFIT2, TAP1, THEMIS2, LGALS9

Column: Table2.XLS-Sheet1-Unnamed_5
Caption: Click here for additional data file
Genes (18): CCL13, IL3RA, BTLA, GLYR1, CXCL10, PDCD1LG2, CXCR6, MEGF9, CXCL2, IFIT3, TNFRSF9, CD244, LAPTM4B, CD28, ICOSLG, STAT4, CYBB, LGMN

Column: Table2.XLS-Sheet1-Unnamed_6
Caption: Click here for additional data file
Genes (16): CCL14, GATA3, SLAMF1, ICOS, FUCA1, CXCL13, NECTIN3, CD79A, CD38, CD274, HLA-DQB1, TFRC, PLAUR, CD40LG, MNDA, IRF7

Column: Table2.XLS-Sheet1-Unnamed_7
Caption: Click here for additional data file
Genes (17): ISG20, IL26, CD80, HLA-DQB2, IL12RB2, GPNMB, F5, TGFBR3, ICOS, CTLA4, NLRP12, TNFSF14, CD79B, IRF8, RNF145, CXCL9, AIM2

Column: Table2.XLS-Sheet1-Unnamed_8
Caption: Click here for additional data file
Genes (16): HLA-DQA2, TNFSF15, TIGIT, SLAMF1, MMP7, FCRL1, NETO2, HS3ST2, LILRA4, LTA, PADI4, GNLY, MX1, HAVCR2, PDCD1LG2, IL11RA

Column: Table2.XLS-Sheet1-Unnamed_9
Caption: Click here for additional data file
Genes (16): CCL11, SELL, LAG3, CSF2, PHEX, MX2, LGMN, FCRL3, ADAT2, HLA-DQA1, ICAM1, TNFSF18, GZMB, TIGIT, KLRD1, TNFRSF18

Column: Table2.XLS-Sheet1-Unnamed_10
Caption: Click here for additional data file
Genes (15): MMP9, HVCN1, TNFRSF25, IL4I1, CD70, TRANK1, PLD4, RSAD2, IRF4, MX2, IFNG, CHST2, TNFSF4, HLA-A, LAIR1

Column: Table2.XLS-Sheet1-Unnamed_11
Caption: Click here for additional data file
Genes (14): TM4SF19, PTCRA, TNFSF8, TIGIT, CTLA4, TNFSF9, IL33, HLA-DMA, TNFRSF4, CXCL9, IL12A, RALGPS2, TNFSF10, PRKCQ

Column: Table2.XLS-Sheet1-Unnamed_12
Caption: Click here for additional data file
Genes (9): TNFSF9, ICOSLG, IL12B, TNFRSF8, HLA-DOB, FCRL5, CXCL12, NFE2L3, ANXA1

Column: Table2.XLS-Sheet1-Unnamed_13
Caption: Click here for additional data file
Genes (8): TLR2, SIRPG, LIMA1, HLA-DRB1, KIR3DL1, IRF1, CXCL10, TNFRSF9

Column: Table2.XLS-Sheet1-Unnamed_14
Caption: Click here for additional data file
Genes (8): PLA2G2D, IL1R2, TNFSF14, CD86, PRF1, BMPER, LPXN, HFE

Column: Table2.XLS-Sheet1-Unnamed_15
Caption: Click here for additional data file
Genes (7): STAT1, ITGA2, PDCD1, BMP8A, ICOS, IL2RG, HLA-B

Column: Table2.XLS-Sheet1-Unnamed_16
Caption: Click here for additional data file
Genes (7): MX1, LAIR1, TBX21, CCL5, HSDL2, HLA-DRB5, CXCL11

Column: Table2.XLS-Sheet1-Unnamed_17
Caption: Click here for additional data file
Genes (6): LCK, HMOX1, IL21R, HLA-DOA, TNFRSF8, HTATIP2

Column: Table2.XLS-Sheet1-Unnamed_18
Caption: Click here for additional data file
Genes (6): TRAF3IP3, TNFSF15, IL17B, HLA-DPB1, FKBP1A, CD276

Column: Table2.XLS-Sheet1-Unnamed_19
Caption: Click here for additional data file
Genes (6): TIGIT, CD86, TIRAP, HLA-DRA, TNFRSF9, TNFRSF14

Column: Table2.XLS-Sheet1-Unnamed_20
Caption: Click here for additional data file
Genes (5): CCR8, MAL, IL33, ILF2, IDO2

Column: Table2.XLS-Sheet1-Unnamed_21
Caption: Click here for additional data file
Genes (5): PTGES, CD276, LTA, CX3CR1, LILRB1

Column: Table2.XLS-Sheet1-Unnamed_22
Caption: Click here for additional data file
Genes (6): CD40, HLA-F, DOK2, TNFRSF12A, CCR8, SLC35F2

Column: Table2.XLS-Sheet1-Unnamed_23
Caption: Click here for additional data file
Genes (6): CD6, IL21R, HLA-G, TNFRSF4, TNFSF12, SCARB1

Column: Table2.XLS-Sheet1-Unnamed_24
Caption: Click here for additional data file
Genes (6): TNFSF14, PAG1, HLA-DMB, AHCYL1, CSF3, CD14

Column: Table2.XLS-Sheet1-Unnamed_25
Caption: Click here for additional data file
Genes (6): TNFSF4, HHLA2, BLNK, LAX1, HLA-DPA1, SOCS2

Column: Table2.XLS-Sheet1-Unnamed_26
Caption: Click here for additional data file
Genes (5): IFIT3, BMP3, CD244, ETV7, PLEK

Column: Table2.XLS-Sheet1-Unnamed_27
Caption: Click here for additional data file
Genes (5): RETNLB, PIK3CD, CX3CL1, CD274, BCL2L1

Column: Table2.XLS-Sheet1-Unnamed_28
Caption: Click here for additional data file
Genes (5): SLAMF1, BMP5, RRAGB, HAVCR2, IFIT2

Column: Table2.XLS-Sheet1-Unnamed_29
Caption: Click here for additional data file
Genes (5): ISG15, ACSL4, XCL1, CXCR2, CD27

Column: Table2.XLS-Sheet1-Unnamed_30
Caption: Click here for additional data file
Genes (5): TNFRSF10D, GPR171, OAS2, CHRNA6, BTLA

Column: Table2.XLS-Sheet1-Unnamed_31
Caption: Click here for additional data file
Genes (5): BMP2, REL, XCL2, BATF, LGALS9

Column: Table2.XLS-Sheet1-Unnamed_32
Caption: Click here for additional data file
Genes (5): TBX21, CXCL14, OAS3, TMIGD2, LAX1

Column: Table2.XLS-Sheet1-Unnamed_33
Caption: Click here for additional data file
Genes (5): CD28, CCL28, ADPRH, CD2, CD44

Column: Table2.XLS-Sheet1-Unnamed_34
Caption: Click here for additional data file
Genes (5): PPARG, CXCL3, CD53, TNFRSF4, CD48

Column: Table2.XLS-Sheet1-Unnamed_35
Caption: Click here for additional data file
Genes (5): KLHL6, TNFRSF25, BMP6, BST2, ANKRD10

Column: Table2.XLS-Sheet1-Unnamed_36
Caption: Click here for additional data file
Genes (5): SLAMF6, OAS1, CD274, CD40LG, CCL21

Column: Table2.XLS-Sheet1-Unnamed_37
Caption: Click here for additional data file
Genes (5): ADORA2A, CASP1, NOX1, CXCL9, CD40

Column: Table2.XLS-Sheet1-Unnamed_38
Caption: Click here for additional data file
Genes (5): CCL23, LY75, PLA2G2A, SIT1, VTCN1

Column: Table2.XLS-Sheet1-Unnamed_39
Caption: Click here for additional data file
Genes (5): IL6, IFIT1, NPTN, CD160, TNFRSF4

Column: Table2.XLS-Sheet1-Unnamed_40
Caption: Click here for additional data file
Genes (5): TNFRSF18, SSTR3, CD44, CD79A, IFITM3

Column: Table2.XLS-Sheet1-Unnamed_41
Caption: Click here for additional data file
Genes (5): CD247, IL17RD, IL1RN, GRSF1, TNFSF18

Column: fgene-12-708699.nxml--Gene_name
Caption: × AIFM2 + 0.080298868 × SQLE + 0.01518642 × PGD + 0.413485022 × ACSF2 (**Table 3**)  Multivariate Cox regression analysis of model genes in the TCGA-LAML cohortCHAC1CISD1DPP4GPX4AIFM2SQLEPGDACSF2
Genes (8): PGD, CISD1, SQLE, CHAC1, ACSF2, DPP4, GPX4, AIFM2

Column: Table1.XLS-Sheet1-Supplementary_Table_1_60_ferroptosis-related_genes
Caption: Click here for additional data file
Genes (60): GCLC, STEAP3, CBS, ACSL3, AIFM2, ACSL4, HSBP1, PTGS2, ATP5MC3, AKR1C1, SLC7A11, NCOA4, PHKG2, SAT1, GLS2, NFE2L2, TFRC, ZEB1, CD44, ACACA, ALOX15, ABCC1, ACSF2, CHAC1, GCLM, LPCAT3, FTH1, ACO1, NOX1, CRYAB, DPP4, HMOX1, FADS2, HSPB1, GOT1, PEBP1, EMC2, PGD, MT1G, AKR1C2, CARS1, GPX4, AKR1C3, FDFT1, NFS1, IREB2, RPL8, SQLE, HMGCR, GSS, G6PD, FANCD2, ALOX5, ALOX12, CISD1, SLC1A5, CS, TP53, NQO1, KEAP1
